Gene lists read by software from the paper's tables and supplementary files (Rummagene). Names were converted to human gene symbols, whatever the organism studied; row order is not kept.

Genes (44): MIB1, UBE2D2, UBE3A, UBE3C, NAE1, UBA3, RNF114, HACE1, TRIM58, LRSAM1, UBE2V2, UBR1, UBR3, TRIM21, HUWE1, UBE2O, STUB1, UBE2B, UBE2V1, UBA1, UBE2K, UBE2R2, TRIM23, UBE2L3, KCMF1, NEDD4L, RBX1, UBR7, RNF213, HECTD3, UBR4, CDC34, RNF25, UBE2Z, ARIH2, MKRN1, RNF123, NEDD4, UBC, RNF14, ARIH1, TRIM25, UBE2N, UBR2
Column: mbio.03510-23-s0004.xls-E3_liagases-Unnamed_3

Genes (16): PSMB2, PSMB8, PSMB6, PSMA4, PSMA1, PSMB7, PSMB3, PSMA2, PSMB1, PSMB10, PSMB4, PSMA5, PSMA3, PSMA6, PSMB5, PSMA7
Column: mbio.03510-23-s0006.xls-20S_proteasomes-Unnamed_3

Genes (14): PSMD2, PSMD11, PSMD1, PSMD8, PSMD4, PSMD7, PSMD14, PSMD3, PSMD13, PSMD9, PSMD5, PSMD12, PSMD6, PSMD10
Column: mbio.03510-23-s0007.xls-26S_proteasomes-Unnamed_3

Paper: PMC11005373
